Paper: PMC8078288
Source: Rummagene, which extracts columns of genes from supplementary tables. Genes are given as human symbols even where the study used another organism, and not in the table's order.

Column: medi-100-e25603.nxml--Gene
Caption: TF coexpression network was constructed based on the 79 DEGs related to prognosis and **2**  The coefficients of included genes obtained from LASSO Cox regressionPARVBRAP1BPIK3CAPGFVEGFASDC1SPP1FLNC
Genes (8): RAP1B, PIK3CA, VEGFA, FLNC, PGF, SDC1, SPP1, PARVB
